Paper: PMC9300848
Source: Rummagene, which extracts columns of genes from supplementary tables. Genes are given as human symbols even where the study used another organism, and not in the table's order.

Column: Table_1.DOCX-0-Gene
Caption: 15 variants inherited from the father and 33 variants inherited from the mother (see **Supplemental Table 1**)  Click here for additional data file
Genes (46): ADPGK, AMOTL1, ATP1A2, CAND2, CHST15, CPAMD8, CRB3, CTDSP2, DDC, ESRP1, FAM193B, FRG2C, GEM, HDGFL2, HHIP, HLA-DRB1, IGSF3, INPP5B, INPP5F, IQGAP3, KMT5A, KRT10, MMP17, MUC4, MYOM2, NELL1, OR52B6, PCDHA12, PCSK1, PDE6C, PDHX, PGR, PKN1, POU4F2, PRSS3, PSPH, SDF4, SLC24A1, SNCAIP, STON1, TRIM3, TTN, UGT2B7, VPS13C, ZNF598, ZNF77
